Paper: PMC6106874
Gene lists read by software from the paper's tables and supplementary files (Rummagene). Names were converted to human gene symbols, whatever the organism studied; row order is not kept.

Column: 13073_2018_Article_576.nxml--SIM
Caption: as CXCL5 only by maternal genetics (CCL1 and IL-4 estimate were not significant; Table **3**)  Maternal-specific allele-based proportion of genetic variance and fetal-specific allele-based proportion of genetic variance for maternal and neonatal chemokines and cytokines under a no dosage compensation modelV (g) /VpChemokinesCXCL10CCL1CCL3CCL17CCL19CCL22CCL25CXCL5CytokinesIL-4IL-7
Genes (10): CCL25, CCL17, IL4, CXCL5, IL7, CCL3, CCL1, CCL19, CXCL10, CCL22

Column: 13073_2018_576_MOESM2_ESM.xlsx-S1_Table-Unnamed_4; 13073_2018_576_MOESM2_ESM.xlsx-S3_Table-Unnamed_4
Caption: Maternal mid-gestational serum concentrations of **2**  Table S1. Statistics for 22 maternal immune mediator levels and 42 neonatal immune mediator levels after adjustment for individual-specific confounding factors. Table S2. Spearman’s correlation coefficient (φ) across ten maternal principal coordinates and ten fetal principal coordinates. Table S3. Statistics for 22 maternal immune mediator levels and 42 neonatal immune mediator levels after adjustment for individual-specific confounding factors. Table S4. Spearman’s correlation coefficient (φ) across cytokines and chemokines within mothers. Table S5. Spearman’s correlation coefficient (φ) across cytokines and chemokines within infants. Table S6. Spearman’s correlation coefficient (φ) across 15 overlapping immune molecules measured in maternal and neonatal datasets. Table S7. Significant genetic correlation across heritable covariate-adjusted neonatal immune cytokine/chemokine levels and corresponding linear correlation. Table S8. Comparison of maternal and fetal genome-wide significant associations (Table 2) and meta-analysis across populations. Table S9. Combined effects of maternal-fetal SNPs in linear regression models. (XLSX 836 kb)
Genes (31): CX3CL1, CCL25, CXCL6, CXCL11, CCL19, CCL20, CCL17, CCL3, CCL13, CCL1, CXCL13, CCL26, CXCL2, CCL27, CXCL16, CCL4, CCL11, CXCL9, CCL21, CXCL1, CCL7, CXCL5, CCL22, CCL15, CXCL8, CCL8, CCL2, CCL23, CCL24, CXCL12, CXCL10

Column: 13073_2018_576_MOESM2_ESM.xlsx-S2_Table-Unnamed_1
Genes (8): C7, C2, C12orf57, C9, C6, C4A, C5, C3

Column: 13073_2018_576_MOESM2_ESM.xlsx-S4_Table-Table_S4_Spearman_s_correlation_coefficient_φ_across_cytokines_and_chemokines_within_mothers
Genes (13): IL1RN, IL13, CCL2, CCL11, IL17A, IL10, IL2, CXCL10, IL6, CCL3, CCL4, IL4, IL7

Column: 13073_2018_576_MOESM2_ESM.xlsx-S5_Table-Table_S5_Spearman_s_correlation_coefficient_φ_across_cytokines_and_chemokines_within_infants
Genes (35): IL10, CXCL2, IL13, CCL24, CXCL12, CCL8, CXCL1, CCL20, MIF, CCL26, CXCL16, CCL21, CXCL11, CCL11, CCL2, CXCL5, CCL22, CCL25, CCL13, CCL27, CCL3, CCL17, IL6, CCL1, CXCL13, CCL7, CCL23, IL2, CX3CL1, CXCL6, CCL15, CCL19, CXCL10, CXCL9, IL4

Column: 13073_2018_576_MOESM2_ESM.xlsx-S6_Table-Unnamed_1
Genes (10): IL10, IL6, CCL2, IL13, IL4, CXCL10, CCL3, IL2, SIM2, CCL11

Column: 13073_2018_576_MOESM2_ESM.xlsx-S7_Table-Unnamed_2
Genes (5): CCL25, CCL22, SIM2, CCL19, CCL17

Column: 13073_2018_576_MOESM2_ESM.xlsx-S8_Table-Unnamed_9
Genes (16): CCL23, CX3CL1, CCL13, CCL24, CCL19, IL4, CCL7, CCL15, IL6, CXCL5, IL2, CCL17, CXCL9, CCL11, CXCL13, IL10
